Paper: PMC10192379
Source: Rummagene, which extracts columns of genes from supplementary tables. Genes are given as human symbols even where the study used another organism, and not in the table's order.

Column: 41598_2023_Article_34915.nxml--Gene_name
Caption: for 5 min, 95 °C for 5 min, and 95 °C for 40 times **1**  RNA primers used in gene expression analysisRUNX2COL1A1AGGRECANCOL2A1ADIPONECTİNFABP4GAPDH
Genes (5): COL1A1, COL2A1, FABP4, GAPDH, RUNX2
